Gene lists read by software from the paper's tables and supplementary files (Rummagene). Names were converted to human gene symbols, whatever the organism studied; row order is not kept.

Genes (7): CFC1B EGFR EVC2 NFATC2 NR2F2 TBX5 GJA5
Column: 1479-5876-12-31.pdf-3-Gene; 1479-5876-12-31.pdf-5-Gene

Genes (9): GJA5 GAPDH EGFR NR2F2 NFATC2 B2M EVC2 TBX5 CFC1B
Column: 1479-5876-12-31-S1.doc-2-Genes
Caption: platform was used to perform the quantitative methylation analysis for the promoter regions of 7**1**  Additional file 1: Table S1Congenital heart defect (CHD) candidate gene data. Table S2. Primer sequences, position, product length, and CpG site used for MassArray quantitative methylation analysis. Table S3. Primer sequences and product length for QPT-PCR analysis. Table S4. Mean and median methylation levels for 113 amplicons (71 candidate genes) in 10 TOF cases and 6 Controls. Table S5. The median methylation levels of 26 candidate genes showing significant difference in TOF cases and controls  Click here for file

Paper: PMC3915623
